Paper: PMC10710443
Gene lists read by software from the paper's tables and supplementary files (Rummagene). Names were converted to human gene symbols, whatever the organism studied; row order is not kept.

Column: 41467_2023_44053_MOESM7_ESM.xlsx-Figure_1g-Unnamed_5
Caption: Source Data file
Genes (895): ABCA7, ABCA8, ABCC1, ABHD12, ABHD3, ACAN, ACER3, ACOT13, ACOT4, ACSL3, ACTA1, ADAM8, ADAMTS2, ADCK2, ADCY9, ADD1, ADM5, ADORA2A, ADPRHL1, AGAP1, AGBL2, AGER, AHNAK2, AHRR, AK4, AKAP12, AKR1C1, AKR1C2, AKR1C3, AKT3, ALDH1A3, ALDH8A1, ALPK3, AMH, AMHR2, AMIGO3, AMN, AMPD2, ANKIB1, ANKRD1, ANKRD11, ANKRD13A, ANKRD17, ANLN, ANP32E, ANTXR2, AOC2, AOC3, AP5Z1, APC2, AQP1, ARB2A, ARHGAP11A, ARHGAP18, ARHGAP27, ARHGEF17, ARHGEF2, ARHGEF28, ARIH1, ARL6IP1, ARMH3, ARRB1, ARSJ, ASAP2, ASAP3, ASF1B, ASIC4, ASPM, ATAD2, ATF3, ATG2B, ATP10A, ATP2A1, ATP6V0E2, ATPAF1, AUNIP, AURKA, AURKB, AVIL, AXDND1, AZIN1, B3GALT4, B4GALT1, BAAT, BAHCC1, BCAS3, BCL2, BHLHE40, BIRC5, BLTP2, BMAL2, BNIP3L, BRCA1, BRCA2, BRD2, BTBD16, BTN3A1, BTN3A2, BUB1, BUB1B, C10orf62, C17orf58, C19orf38, C1orf198, C20orf204, C3orf62, C8G, CACNA1C, CACNA2D1, CACNB4, CADM1, CAMK1D, CAMK2D, CARMIL2, CASK, CCDC116, CCDC154, CCDC17, CCDC57, CCDC62, CCDC68, CCDC91, CCNA2, CCNB1, CCNB2, CCNE2, CCNF, CD164, CD226, CD248, CDC20, CDC25A, CDC42BPG, CDC42EP1, CDC42SE2, CDC45, CDC6, CDCA2, CDCA3, CDCA5, CDCA7L, CDCA8, CDK1, CDK14, CDK2, CDKL2, CDKL4, CDKN1A, CDKN2C, CDT1, CEL, CELF2, CELF6, CELSR3, CEMIP, CENPC, CENPE, CENPF, CENPK, CENPP, CEP120, CEP152, CEP55, CEP85, CFAP251, CFP, CHD2, CHD5, CHEK1, CHRNA10, CHST3, CHST5, CIP2A, CITED2, CKAP2, CKAP2L, CKLF, CKS2, CLASRP, CLDN11, CLDN15, CLEC18B, CLGN, CLSPN, CMKLR1, CNOT12, CNTF, COG5, COL11A2, COL15A1, COL1A2, COL20A1, COL27A1, COL4A2, COL5A1, COL7A1, COMP, COQ6, CPLX3, CPNE2, CPNE9, CPT1B, CRIM1, CRISPLD2, CRTC1, CRYBB2, CRYBB3, CSKMT, CSPG4, CTDSPL, CTSB, CWF19L2, CYB561A3, CYP21A2, CYP2D6, DAP, DAP3, DAPK3, DBF4, DBN1, DCAF4L1, DCK, DCLK1, DCPH1, DCTN5, DDIAS, DDN, DDR2, DDX55, DDX6, DEPDC1, DESI2, DGKI, DIAPH3, DIP2C, DIS3L2, DLGAP5, DNAAF5, DNAJC9, DNHD1, DOK3, DONSON, DPY19L1, DQX1, DRICH1, DSN1, DTL, DTYMK, DUT, E2F1, E2F2, EBP, ECI2, EEIG2, EFCAB8, EFEMP2, EFNA2, EFNA5, EFNB2, EGR1, EIF4G1, ELMO3, ELN, EME1, EMP2, EPHX3, EPPK1, ERCC6, ERCC6L, ERG, ESAM, ESCO2, ESS2, ESYT2, ETFDH, EVA1B, EXO1, EXOC5, F2, F8, FAM111A, FAM111B, FAM171B, FAM219B, FAM76B, FANCA, FANCD2, FANCG, FANCI, FAR1, FAR2, FAXDC2, FBN1, FBXL2, FBXO32, FBXO38, FBXW10, FBXW10B, FECH, FEN1, FERMT3, FGF18, FHDC1, FHL2, FHOD3, FLII, FLNC, FNBP1, FNDC1, FOCAD, FOXD4, FOXD4L1, FOXK1, FRMD6, FSCN1, GALNT11, GALNT2, GARIN1A, GARIN1B, GARIN4, GAS2L3, GAS7, GBP2, GBP3, GCNA, GDE1, GDF10, GDF5, GDF9, GEN1, GINS1, GINS2, GINS4, GJD4, GLCE, GLDN, GLG1, GMNN, GNRH1, GOLGA3, GOT2, GP5, GPAM, GPBAR1, GPC6, GPD1, GPER1, GPN2, GPR35, GPSM2, GPT, GRB7, GREM2, GRIN2C, GRM2, GSE1, GSTO2, GTF2IRD1, GTF3C5, GUSB, H1-1, H1-3, H1-5, H2AC11, H2AC12, H2AC13, H2AC14, H2AC15, H2AC16, H2AC17, H2AC20, H2AC21, H2AC4, H2AC7, H2AC8, H2AX, H2AZ1, H2BC11, H2BC12, H2BC13, H2BC14, H2BC17, H2BC18, H2BC3, H2BC9, H3-7, H3C1, H3C10, H3C11, H3C12, H3C13, H3C2, H3C3, H3C7, H3C8, H4C1, H4C13, H4C2, H4C3, H4C4, H4C5, H4C8, H4C9, HASPIN, HAUS1, HCLS1, HDAC7, HDLBP, HELLS, HEXB, HGS, HJURP, HK3, HLTF, HMCN2, HMGB2, HMMR, HMOX1, HNRNPA3, HNRNPDL, HOXA13, HOXA2, HOXD10, HOXD11, HRK, HSD3B7, HSF5, HSPA12A, HSPA8, HSPB7, ICMT, IER3, IFT52, IGFALS, IGFBP3, IGFBP4, IL17C, ILF3, IMPG2, IPO11, IPO5, IQCN, ISYNA1, ITGA10, ITGA11, ITGA2B, ITGA9, ITGB1BP2, ITGB3BP, ITGB7, ITGBL1, ITIH4, JUNB, KAT2B, KCNAB3, KCND3, KCNH3, KCNJ14, KDM4B, KIAA1671, KIF11, KIF14, KIF15, KIF17, KIF20A, KIF20B, KIF22, KIF23, KIFC1, KLC1, KLHL21, KMT2D, KNL1, KNTC1, KPNA2, KRT16, KRT7, KRT86, KRTCAP3, LAMB2, LARP4B, LASP1NB, LAT, LAT2, LBR, LCAT, LCT, LDB2, LGALS4, LHFPL2, LIF, LIFR, LIMS1, LIN52, LMCD1, LMNA, LMNB1, LNX1, LNX2, LONP2, LPAR2, LPXN, LRIT3, LRP1, LRP11, LRRC32, LRRC45, LRRC59, LRRC8C, LRRFIP1, LSMEM1, LSMEM2, LSP1, LTBP2, MAB21L3, MAD2L1, MAN2A1, MANEAL, MAP1A, MAP2K1, MAP3K20, MAP4, MAP7D2, MAPK8IP3, MAPKAPK5, MASP1, MASTL, MAT2B, MBNL1, MC1R, MCM10, MCM2, MCM3, MCM4, MCM7, MCM8, MDM2, MEA1, MED15, MEF2A, MEF2D, MEOX2, MET, MFNG, MIA3, MICAL2, MLLT1, MMP25, MMS22L, MNMIP1, MPV17, MRC1, MROH6, MRRF, MSANTD1, MSH2, MSH4, MSS51, MT-CO1, MT-CO3, MTCL1, MUC20, MXD3, MYBBP1A, MYH3, MYH9, MYO1B, MYO1G, MYOCOS, NAGA, NAV1, NBPF19, NCAPG, NCAPG2, NCEH1, NCKAP1, NDC80, NEB, NEK10, NEURL1B, NFASC, NFATC4, NFYB, NMRAL1, NMT1, NOL6, NOP2, NOTCH3, NPAS1, NPC2, NRDE2, NRN1L, NSMCE2, NT5E, NTNG1, NUSAP1, OGFRL1, OIP5, OIT3, OPN3, ORC6, OSBPL1A, OSBPL5, OTX1, OVCH1, OXCT1, P2RY11, PAPPA2, PAQR4, PAQR8, PARVG, PBK, PBX1, PCED1A, PCF11, PCLAF, PCNX1, PDE4C, PDGFD, PDGFRB, PDXK, PHF19, PHKB, PHTF1, PI16, PIEZO2, PIK3C3, PIMREG, PKD1L1, PKMYT1, PLA2G4F, PLAC8L1, PLEKHA6, PLEKHA7, PLEKHM3, PLK4, PLXDC2, PLXNA3, PLXNB2, PNLDC1, PNPLA7, POLA1, POLH, POLQ, POP5, POPDC1, PPHLN1, PPP1R12B, PPP1R15A, PPP1R27, PPP2R1A, PPP2R1B, PPP2R3A, PPP6R1, PPT1, PRC1, PRELP, PRIM1, PRKDC, PRPS2, PRR35, PRSS53, PSPC1, PTPN11, PTPN6, PXDN, PYGM, PYGO1, QRICH2, QSER1, RAB24, RAB30, RAB44, RAD51AP1, RALGPS2, RANBP9, RAP2A, RAPGEFL1, RAPSN, RASGRP2, RBBP7, RBBP8, RBM14, RBM33, RBMS3, REC8, REELD1, RFC2, RFC3, RFC5, RFX5, RILP, RMDN1, RNASEH2A, ROBO1, RRAD, RRAGD, RRM1, RRM2, RRP12, RSPH6A, RUSC2, S100A14, S100A5, SACK1C, SACK1D, SACK1E, SAMD14, SAMD9L, SCARF1, SCUBE2, SEL1L, SELPLG, SEMA4A, SEPTIN7, SERPINE1, SERPINF2, SGK1, SGO1, SGO2, SH2D5, SH3PXD2B, SHANK2, SHOC2, SIRT7, SKA3, SKP2, SLA2, SLC13A4, SLC16A1, SLC22A1, SLC22A13, SLC22A14, SLC25A22, SLC25A34, SLC25A38, SLC27A4, SLC2A1, SLC2A13, SLC35G5, SLC38A6, SLC39A7, SLC46A3, SLC48A1, SLC5A11, SLC7A9, SLC8A2, SLFNL1, SMAD3, SMC4, SMG9, SNAI3, SND1, SNORC, SNX14, SNX3, SORCS2, SPATA20, SPATA32, SPC24, SPC25, SPECC1L, SPEG, SPOCK2, SPTBN5, SRC, SRP68, SRPK1, SRPK2, SSX2IP, ST14, STAB1, STAT3, STK17A, STK38, STMN1, STPG4, STRADB, STX2, SULF1, SUMF1, SUPT5H, SURF6, SYNE2, SYNE3, TAF9B, TASOR, TBC1D2, TBC1D4, TBR1, TCAP, TCF4, TCTN3, TDRD12, TDRD6, TEDC2, TENM2, TEX29, TFDP1, TG, TGFBI, TGM2, THOC6, TIA1, TIAM1, TIGD3, TIPE1, TK1, TLR9, TMEM106C, TMEM123, TMEM236, TMEM245, TMEM265, TMEM70, TMEM82, TMEM86B, TMEM88, TMEM98, TMOD4, TMPO, TMT1A, TMTC4, TNC, TNFRSF10D, TNFRSF4, TNPO1, TNRC6A, TNS1, TNXB, TOP2A, TRAF7, TRAPPC10, TRIM2, TRIM56, TRIM59, TRIO, TRPM4, TRPV1, TRRAP, TSPAN4, TTC1, TTC19, TTC7A, TTK, TTL, TTPA, TUBB4B, UBAP1L, UBE2C, UBE2F, UBE2T, UBXN2A, UCN2, UCP3, UHRF1, UHRF2, UNC13D, UNC5B, UROS, USP1, USP36, UST, UTRN, VASN, VPS13B, VPS36, VPS8, VSIG10, VWA3A, VWA7, VWCE, WARS1, WASHC4, WDFY3, WDR75, WDR76, WDR97, WEE1, XRCC2, XRCC3, ZCCHC17, ZDHHC11, ZDHHC16, ZFP82, ZGLP1, ZMAT3, ZMIZ1, ZNF335, ZNF367, ZNF395, ZNF469, ZNF560, ZWINT, ZYX
